Paper: PMC9194834
Source: Rummagene, which extracts columns of genes from supplementary tables. Genes are given as human symbols even where the study used another organism, and not in the table's order.

Column: fcell-10-911414.nxml--Name; fcell-10-911414.nxml--Other_name
Caption: Khalaj et al., 2020. The nomenclature of human TAFAs and FAM19As are summarized in **Table 1**  Nomenclature of human TAFAs and FAM19AFAM19A1FAM19A2FAM19A3FAM19A4FAM19A5
Genes (5): TAFA5, TAFA1, TAFA2, TAFA4, TAFA3
